Paper: PMC11599904
Source: Rummagene, which extracts columns of genes from supplementary tables. Genes are given as human symbols even where the study used another organism, and not in the table's order.

Column: 41598_2024_Article_80393.nxml-Table_2-Variant
Genes (5): BMP7, CTNNB1, FGFR4, NOS1, TBXT

Column: 41598_2024_Article_80393.nxml-Table_3-Gene
Genes (9): ABCB1, ADH1C, FGFR4, GSTA1, HMMR, NOS3, PNPLA3, SERPINA6, SHMT1

Column: 41598_2024_80393_MOESM1_ESM.docx-0-Gene
Genes (15): ACP1, ADH1C, BCL2L11, CTNNB1, CXCL12, DROSHA, FGFR4, FOLH1, GATA3, HMMR, NOS1, NR3C1, PNPLA3, SERPINA6, SHMT1

Column: 41598_2024_80393_MOESM1_ESM.docx-1-Gene
Genes (5): ABCB1, GSTA1, NOS1, SERPINA6, SHMT1

Column: 41598_2024_80393_MOESM1_ESM.docx-2-GENE
Genes (18): ABCB1, ACP1, ADH1C, BCL2L11, BMP7, CTNNB1, CXCL12, DROSHA, FGFR4, FOLH1, GATA3, GSTA1, HMMR, NOS1, NR3C1, PNPLA3, SERPINA6, SHMT1
